Source: Rummagene, which extracts columns of genes from supplementary tables. Genes are given as human symbols even where the study used another organism, and not in the table's order.

Genes (6): MYH7 POU5F1 NPPB NANOG NPPA MYH6
Column: 42003_2025_8162_MOESM1_ESM.pdf-0-Gene_Symbol

Paper: PMC12075813
